Paper: PMC10879698 (part 2 of 2)
Gene lists read by software from the paper's tables and supplementary files (Rummagene). Names were converted to human gene symbols, whatever the organism studied; row order is not kept.

Column: mmc1.pdf-7-ACLA_DOXO
Genes (43): ABCG1 ARMCX4 BTBD8 CCDC9B DCLRE1A DNAJC5 EBAG9 FAM53B FYN GEMIN7 GRAMD4 IRF2BP2 KAT7 KDM4B LARP4B MIOS MRTFA MYOCD NAB2 NFKBIL1 NRDE2 PLAGL2 PRMT9 RTN4R SMC3 SPECC1L STK10 TAOK1 THAP11 TMT1A TRIB1 UCK2 WAC WAPL WBP1L WDR82 ZBTB4 ZBTB7A ZHX3 ZNF671 ZNF71 ZNF839 ZNRF3

Column: mmc1.pdf-7-Unnamed_6
Genes (46): ANKRD1 ANKRD33B ARHGAP31 ARID3A CENPB CNNM1 CNOT10 COG8 EFNA1 EGLN3 ENOX1 GLIS2 HCN4 KAZN KLF16 MAGEL2 MRPL36 MSL3B MTCL2 NR2F6 NSD1 NUP37 OGFR P2RY14 PLPP7 POGK RAB11FIP5 RAB20 RAB36 RAB42 RPUSD1 RTN4RL1 SIRAL2 SPRY4 SRCAP STBD1 TACO1 TAOK2 TBX5 TMEM177 UBOX5 YLPM1 ZNF135 ZNF717 ZNF770 ZNF8

Column: mmc1.pdf-7-Unnamed_7
Genes (46): ADRB3 AKNA AMIGO1 ARF6 ARHGEF18 ARID1B ARL14EP C15orf61 CHMP6 CTNS DNAJC14 DNTTIP1 DYRK2 F2RL3 FBXL19 GLI3 GOLPH3 H1-2 HAND2 HOXB4 MAPK14 MLLT1 NAV1 NCKAP5 NUP153 PITPNC1 PRICKLE1 PYM1 RBM38 RGS3 RORA SH3PXD2B SLC30A2 SMAD6 SRRD SSH2 TOR2A VPS33B ZNF280B ZNF285 ZNF480 ZNF512 ZNF624 ZNF638 ZNF639 ZNF775

Column: mmc1.pdf-7-Unnamed_8
Genes (44): ABHD6 AHCTF1 AMBRA1 AP5S1 B3GALT4 C11orf68 C1orf226 COG2 DAGLA DPH5 E2F8 FAM117B FBXO31 FBXO40 FLRT2 GATA4 GDPGP1 GFOD1 GLCCI1 GRB10 H1-4 LSM2 MADD MAP2K7 MBOAT1 MED9 MIS18BP1 MKRN2 MSRB1 MYPOP PEX12 PPWD1 PRR5 RBSN SH3BP4 SPATA13 STK17A TFB1M TRIM47 UBTD1 WDR43 ZMYM1 ZNF334 ZNF581

Column: mmc1.pdf-7-Unnamed_9
Genes (46): ATOH8 C6orf136 CBFA2T2 CHST10 CNOT2 DAB2IP FGL2 FZR1 H4C3 KCNJ12 KIAA1586 LMO4 MAGI1 MALSU1 MDFI MLLT3 MN1 NAA80 PDCD10 PHC2 PIAS1 PIK3C2B PLEKHA5 PRDM16 PRR15 PTPRE RASD2 RASSF9 RGS6 RNF152 SLBP SOX5 STK11 TBC1D20 TCEANC2 TNS3 TRAF2 USP7 WASF2 XYLT2 ZNF184 ZNF438 ZNF45 ZNF484 ZNF710 ZSCAN30

Column: mmc1.pdf-7-Unnamed_10
Genes (49): ALKBH4 ANKRD50 APOBEC2 CNOT12 DERA DUSP14 FAM174B FAM241B GJA5 GPR146 H4C2 HEYL INKA2 IP6K1 KCNJ3 KRT10 LRIG2 LRRC14B MEX3D MOCS1 MSH6 N4BP3 NEURL1B NSRP1 OPA3 PABIR1 PLD1 PLEKHA2 PPARGC1B PRMT2IP PSMG3 PTPN9 RAI1 RASSF5 RFXANK RNF4 SDHAF1 SLC38A2 SRGAP1 SRGAP2 STAMBPL1 TNS1 TRAM2 TRIM11 TRIM24 TRIM27 VPS37D ZNF282 ZNF672

Column: mmc1.pdf-8-ZNF572
Genes (46): ADORA1 ASB2 BCDIN3D BLID BRF2 CDCA4 CDCA7 CTTNBP2NL DOK7 EDAR EGLN1 EPB41L4A ESPNL ETFBKMT FAM78A FPGT ITPKB IWS1 JCAD KAT5 KLF13 LHFPL2 LIPE LUZP1 MAST4 MIDEAS MRGPRF MYO10 NACAD NIPAL4 PPP1R13B RABIF S1PR3 SH3RF3 SPRY2 TAS2R30 TBK1 TFEB USP35 ZNF112 ZNF205 ZNF521 ZNF69 ZNF74 ZNF827 ZSCAN22

Column: mmc1.pdf-8-NPY6R
Genes (45): ANKRD17 APOL6 ARMC7 ARNT2 BMPR1A C10orf71 C17orf58 CCDC102A CIAO3 EEIG1 GTF2IRD1 GTPBP2 IRS1 KCTD21 KIAA1671 KLHDC8B LURAP1 MICAL3 MMACHC MRPS31 MTERF3 MUS81 MYO9A OSGIN1 PDE4B PPP4R3A RCE1 RFX7 RNF220 SGMS1 SH3TC2 SNRNP35 SOX12 SPRY1 TGFBRAP1 TIGD5 TRAF6 ZBTB20 ZCCHC3 ZNF148 ZNF212 ZNF70 ZNF764 ZSCAN20 ZSWIM5

Column: mmc1.pdf-8-LIPT2
Genes (46): ABTB2 ASTN2 BAK1 BICRA C19orf44 C6orf47 COP1 DFFB DUSP7 ELL EP300 FOXO6 IGSF9B INTS5 KIF26B LMTK1 LRRC42 MAEA MCAT MIMS1 MRPL9 MVK NFKBIA NHSL1 NUMA1 PAQR4 PFKFB4 POP7 PSMG2 QRSL1 RBMXL1 RGS19 RPTOR SHB SIK2 SRSF9 TADA2A TADA2B TBC1D14 TMEM102 TRIM16 UBE2QL1 UBR2 VCAM1 ZNF287 ZNF552

Column: mmc1.pdf-8-PHLDA3
Genes (44): ANKRD63 ASB13 BRWD1 CCDC127 CMKLR1 DDI2 ELFN1 F8A1 FAM20C FOXJ2 FOXP1 GCK GIGYF2 GLI2 GPSM1 GRAMD1B HEMK2 IRF2 ISCA2 KLHL9 KMT2E MTFP1 MYADML2 NAV2 NECTIN1 NFATC2 PELO PHF3 PIP4P1 PLEKHG1 PPP1R3B RALGDS SKI SLC22A23 SLC2A1 SQLE TOB1 UNC5C VPS72 ZBTB34 ZFP30 ZNF182 ZNF501 ZNF747

Column: mmc1.pdf-8-FADD
Genes (48): BICRAL BMP2 BNIP1 CHMP7 CHSY1 CXXC4 CXXC5 DBP DPF3 ETS2 EXTL1 FBXO34 FOXK1 GJC1 GKAP1 HDHD3 HRK IQSEC1 IRX1 KAT14 KCNJ11 LMOD2 LRCH1 MAML3 MARK2 MAVS MED18 NKX2-5 NKX2-6 PAFAH1B2 RARA RRP1B RTKN SAP30 THUMPD2 TNFRSF19 TRIM63 TSC22D4 TSHZ1 USP2 ZBTB12 ZFAND5 ZFP62 ZMYM3 ZNF576 ZNF608 ZNF776 ZSWIM1

Column: mmc1.pdf-8-SSR4P1
Genes (44): AKAP6 ASXL1 ATG4D BAZ1B BRF1 DUSP18 FZD4 GALNT18 GPRIN3 GTF2E1 HYLS1 IFNLR1 JRK KCNE4 KCNJ4 LIMD1 NOB1 NUP98 ORC2 PALMD PARP2 PDIK1L PIK3R1 PMP22 POLH PROSER2 RAP1GAP2 RCSD1 RELA RFXAP RIC1 SAFB SMARCAL1 SMIM38 SPTLC2 TEFM TRIM65 TRIM68 UBE2O ZNF292 ZNF30 ZNF613 ZNF616 ZNF784

Column: mmc1.pdf-8-THAP8
Genes (46): ADCK2 BEND5 BRINP3 BSN C1orf74 CCDC107 CCDC85B CLEC2D CUL1 DHRS9 E2F3 EPHB4 FAM50B FRMD4B GATA5 GATAD2B IP6K3 JADE2 LARP6 LRRC61 MEIS2 MOB3A PDCD2L PDZRN3 PHF21A PPP1R35 PPP1R3A RDH13 REPS1 RXRA SALL2 SRSF4 STIMATE TAS2R19 TET3 TNFRSF1A TRIM56 VANGL1 WNT5B ZC3H4 ZFP82 ZNF579 ZNF584 ZNF787 ZNF865 ZW10

Column: mmc1.pdf-8-KIF26A
Genes (44): AKAP13 ARHGEF2 ASB16 BBC3 C14orf132 CHST3 CNOT6L COIL CTDSPL DGKK DNAJC17 FAM124A FGF2 FIGN GGNBP2 JAKMIP2 KLHL30 KMT2C LMNB1 MAGEF1 MAML2 MAP3K9 MAST3 MINDY1 MVB12B NOS1AP NR2C2 OBI1 PARD6B PDE1C PUM2 RAB9A RALA RUNDC1 SEMA6D SMIM29 SPATA2L TACC2 TIFA TLCD5 TMEM115 TPPP ZFP14 ZNF354C

Column: mmc1.pdf-8-COA7
Genes (47): ABHD8 ABL2 ACVR1B AHNAK AKAP3 AMOTL1 ARL10 BHLHE40 C8orf58 CCDC71 CMTR2 CNN2 DTX3L EPHB3 FOXO1 IFFO1 KCNV1 KEAP1 KIAA1217 KY LDLRAP1 MAP4K3 MGA NUDT18 PAG1 PEX14 PGBD5 POLR1B POP1 PPP3CC PRR12 RBMX2 RHOU RIPOR2 SHROOM3 SLC16A13 SNCAIP TCHP TFAP4 TMEM131L URGCP WDR24 WIPF2 ZBTB45 ZNF22 ZNF449 ZNF780A

Column: mmc1.pdf-8-SRC
Genes (42): ASPNAT B3GALT1 CLMN DISP1 DNMBP ESS2 GAREM1 GDF2 GMPS GPATCH11 HRH2 IFIT1 KCNK13 KLHL3 KLHL38 LIAT1 LRRC10 MIER2 MITF MT1E MTCL1 NAPEPLD NOL8 PDLIM4 PIGBOS1 PIM3 PNMA8B PRICKLE2 RAB33A RPRD2 RTN4IP1 SASH1 SEC24B SPSB4 THNSL1 TRPS1 TSPYL5 YPEL2 ZNF382 ZNF483 ZNF658 ZNF792

Column: mmc1.pdf-8-GPRC5B
Genes (42): ADAMTS15 ANKRD44 APC ARNT B3GNT8 BCL9L BCORL1 CHCHD4 CREBBP CRTC3 DHFR2 EPN3 FAM107A GATA6 GIT2 INTS13 KRT19 MAP2K5 MARK3 MEIS1 MRPL15 MTSS1 MYG1 NCOA5 NDST1 PCARE POLR3B PRPH2 RAB35 SCYL1 SFMBT1 SLC45A1 TIPE1 TMEM51 TOR4A TRIAP1 UBR5 ZHX2 ZNF221 ZNF395 ZNF559 ZNF583

Column: mmc1.pdf-9-Unnamed_1
Genes (45): ABCF3 AFF3 ANKEF1 ARHGAP10 BACH2 BTBD9 BTRC C14orf180 CCM2 CLIC1 CRBN CTBP2 DDX60 DENND2B DHODH DIP2B DOP1B EEIG2 EXOC6B FANCC FBXL20 GPSM2 GSE1 HRCT1 JADE3 KIF7 LMOD1 LRRN2 MTX1 MYCBP2 MYLK4 NAA15 NCOA6 PARD3 PARN PBX3 PHF14 PTBP2 RASAL2 SCN8A TAB1 TRERF1 UBASH3B WDFY3 ZDHHC5

Column: mmc1.pdf-9-Unnamed_3
Genes (46): ARHGAP28 BORCS5 BRD4 C4orf54 CARMIL1 CASP8 CDK4 CGNL1 CLINT1 CLN8 CREB3L2 CWF19L1 DCLK2 DOCK9 EFL1 ELP6 IL4R ITSN2 LARGE1 MAGI3 MARCHF11 METTL5 MOB3B MRTFB MTSS2 MYO18A NCALD NCOA2 NXN PDE1B POLM REXO4 RNF216 SCN7A SETDB2 SHROOM2 SLC35E2B SLC39A3 SNUPN SPIRE1 STK24 TMUB1 TSNARE1 VAV2 ZMYND8 ZNF346

Column: mmc1.pdf-9-Unnamed_4
Genes (46): ALKBH3 ARL15 CDH11 CDK6 CES2 CLMP DUSP19 EMP2 EVA1B FOXN3 GATAD2A GPHN GPR22 HOOK3 IFT54 INTS14 IPO8 LGR4 MACF1 MYPN NPR2 OSBPL3 PAK4 PBX2 PGPEP1 PKP2 PMEPA1 POT1 PREB PTEN PTPRK RBM20 RHOT1 SERTM2 SH3GL1 SIPA1L3 SMC4 ST6GAL1 STRADA TCF12 TMF1 TOP3B TRIM6 UBE2H USP22 ZZZ3

Column: mmc1.pdf-9-Unnamed_5
Genes (45): ANKRD28 ANKS1A ASF1A ATXN1 B3GALT5 B3GALT9 CDH10 CHRAC1 CRYBG3 CTIF DCPS DGKD EXD2 FRY HDGFL2 HIKESHI INTS6L KIF16B KLF12 LRFN3 MOB2 NCOA1 NUDT12 NUP210 PLSCR1 PRKX PRXL2B RAB3A RHBDF2 RNF24 RRBP1 SH3TC1 SHROOM4 SLC25A12 SMG9 SNX21 SRL THUMPD3 TMCC1 TNRC6B USP34 UST VSTM2L ZFYVE28 ZNF704

Column: mmc1.pdf-9-ACLA
Genes (44): AARD ALPK2 ANKRD11 BRD3 CASK CCDC85A CDKAL1 CHRM3 CYB561D2 DET1 EEA1 ESRRG FBXO27 FGFR2 FSD2 FUT8 GAPVD1 GNA11 KDM2A KIAA1549 KRI1 MARCHF1 MTRES1 MYO1E NF1 NHSL2 PAFAH1B1 PDPK1 PHLDB2 POPDC3 RAB3D RASL12 RFX1 RNF214 SMIM8 STAG2 STRN3 TMEM164 TMEM70 TRIM33 UNC5B USP48 ZBTB37 ZBTB40

Column: mmc1.pdf-9-Unnamed_6
Genes (47): ABLIM2 ALKBH8 ATXN7L1 CALCRL CBR1 CHN2 CHSY3 CNOT1 CYTH1 DMXL1 EHD4 FHIP1A FN3K GTF2F2 GTF2I HDAC7 IFI16 INTS2 KCNJ5 KIAA1958 KIF13A LIX1L MCC MPG N4BP2 NCOR2 NSMCE4A NUMB PCYT1B PDS5A PRRG3 RASA3 REV3L RHOBTB2 RPS6KA4 SIMC1 SLC22A15 SLC29A2 SLC46A3 TANC1 TMCO6 TMEM240 TNKS TTLL1 UBXN10 USP6NL XPO4

Column: mmc1.pdf-9-Unnamed_7
Genes (48): BIRC6 C6orf163 CAND2 CHCHD3 CHCHD6 CSNK1G1 CTDSP1 DHX16 DHX57 ERBIN FCHSD2 FERMT1 FXN GDPD1 GRK5 HS3ST3A1 IGSF9B KDM4C KLHL22 LDLRAD3 METTL15 MPHOSPH6 MRPL27 NBN NCOR1 NF2 NPAS2 NUDT19 PCM1 POU2F1 RBMS1 SERPINE1 SETBP1 SLC25A48 SLC2A12 SMARCB1 SRSF1 SYNE1 TBC1D4 THAP4 TRIP6 TTBK2 TXLNB VPS26B WIPF1 WWC1 ZNF33B ZNF444

Column: mmc1.pdf-9-Unnamed_9
Genes (45): AGAP1 ARHGAP6 ART4 CACNA1D CCBE1 CORO2B DAAM2 DIP2C DKC1 FRMD4A HACL2 IBTK IGF2BP1 IGF2BP2 KIF1B LMOD3 LRRN3 MECP2 MIX23 PLAA PLEKHG4B PLEKHM3 PPP1R12A PRPF19 PRUNE1 PTPN14 RBMS3 RRP1 RSPO3 SMARCAD1 SPATC1L SPATS2 STAG1 TCF7L2 TMEM168 TNFRSF12A TRAPPC8 TRIM2 TRIP4 TUBGCP3 UBXN7 USP10 VKORC1L1 WWP2 ZFHX3

Column: mmc1.pdf-10-PLEKHA7
Genes (46): ACAP2 AGGF1 AGPAT4 AK6 ARHGAP26 ARHGAP42 ARID2 ATXN2 CMIP CMKLR2 CMTM7 CTNND2 DIRAS2 DOCK4 EDN2 EEFSEC EPB41 FAM193A H1-0 HDAC9 HNRNPUL2 MAP3K5 NINJ1 PKNOX2 PLCXD3 POU5F2 PPME1 PRIMPOL RIN3 SAMD12 SIK3 SMURF2 SNX30 STXBP6 SYNPO2L TAOK3 TEAD4 TSPAN5 UBAP1 UFL1 WSCD1 XYLT1 ZBTB42 ZFYVE9 ZMYM4 ZNF415

Column: mmc1.pdf-10-TTC28
Genes (45): ABCD2 ACOX2 AKAP5 APOBEC3G BCR BICD1 CCDC43 CERS4 DENND4C DENND6A DNAJC2 EHMT1 ENOX2 FARSA FBXL7 FBXO11 GTF3C3 HMBOX1 HPSE2 IL1R1 KCND3 LYPD6 MAPK4 MTIF2 NFIA NOVA1 OSBPL5 PHF20L1 PIK3CB PPP2R2B PRKAG2 PRKCE RAD50 RANBP2 REPIN1 SAMD4A SCN2B SGPP2 SIPA1L1 SLC35F6 SLC45A4 SOS1 SPEG TIMM21 TRMU

Column: mmc1.pdf-10-PPFIA1
Genes (7): ACOT11 CANT1 GNB1L LRRC39 MRPL17 NAV3 RAPGEF4

Column: mmc1.pdf-11-Unnamed_0
Genes (45): ABRA ADNP2 AKAP1 ANKRD37 CCDC184 CHERP DDX31 DOK1 EPM2AIP1 ING1 KBTBD13 KBTBD6 KCTD6 MED26 MSX1 NOC4L NR3C1 PABPC4L PAK1IP1 PCF11 PTRH2 RASL11B RASSF1 SERTAD1 SIRAL1 SUPT20H TBX2 TEF TFPT THAP3 TIPE3 TK2 TP53INP1 TUFT1 ZC3H11A ZNF181 ZNF189 ZNF320 ZNF436 ZNF699 ZNF891 ZSCAN2 ZSCAN21 ZSCAN32 ZSCAN9

Column: mmc1.pdf-11-Unnamed_1
Genes (44): AMER1 ARHGAP29 BTG2 CLBA1 DDX20 FZD1 GAB3 GMNN GRPEL2 H2BC5 HAUS3 IFFO2 IFIT5 KCNA6 KIN KLHL25 KMT2D KRCC1 MED13 NUFIP2 OTUD1 PAOX PARP16 PDE12 PIAS4 RIOK2 RNF111 RUNX1T1 SLC52A2 TGIF2 TIGD2 UNC50 ZBTB9 ZKSCAN8 ZNF266 ZNF396 ZNF410 ZNF416 ZNF43 ZNF526 ZNF555 ZNF564 ZNF682 ZSCAN16

Column: mmc1.pdf-11-Unnamed_2
Genes (47): B3GNT2 C18orf21 CALHM5 CCDC117 CDAN1 DCUN1D3 DDIT4 DDX10 DMRTA1 DUSP6 EFNB2 ELF1 GABPB1 GFER H2BC18 H3C1 H3C11 HMGCR ITPRIP LTV1 MB21D2 OSER1 PATZ1 PPP1R8 PXDC1 RBM7 RPL39L SAYSD1 SLC35E4 SLX4 SOCS6 TAF7 TGIF1 TPRN TRIM62 TTI2 ZBTB21 ZBTB38 ZNF12 ZNF174 ZNF180 ZNF195 ZNF318 ZNF425 ZNF740 ZNF778 ZSCAN12

Column: mmc1.pdf-11-Unnamed_3
Genes (46): AASDH ABRAXAS2 BAMBI BORCS6 CASTOR1 CGRRF1 CHD7 CYP2R1 DIDO1 DYRK1A EID2B FBXL3 FIP1L1 GADD45A GMEB2 GPR183 GTF2B H2AX INAFM2 JMJD1C JRKL LBH MAML1 MT1X NAT10 NEDD9 PAQR7 PAQR8 PCGF1 TMEM223 TOGARAM1 TRAPPC2B ZBED4 ZC3H10 ZKSCAN4 ZNF211 ZNF222 ZNF275 ZNF41 ZNF426 ZNF540 ZNF586 ZNF589 ZNF772 ZNF774 ZSCAN25

Column: mmc1.pdf-11-Unnamed_4
Genes (49): AKIRIN2 ANKRD27 ATG3 BCAR3 BOK CNKSR3 DAXX GCLC GNE GPANK1 H2AC17 H3C10 IER3 IKZF2 JAGN1 KAT6A KBTBD4 KBTBD7 LRRK2 MACIR MCL1 MTERF1 NDEL1 NFYA NOA1 NOL11 NRIP1 NUAK2 OTUB2 PDE7A PDP1 PFKFB3 PIK3R3 POGZ PUS3 RAB7B RAP2B RBM4B SERTAD3 SOX7 TBP TENT4A TPRA1 USP27X WDR37 YRDC ZNF566 ZNF669 ZNF790

Column: mmc1.pdf-11-Unnamed_5
Genes (48): AJUBA C18orf54 C19orf81 DTX2 EFNA4 EXOSC4 FAM171A2 H2BC15 IMP3 JMY LDB1 MTERF2 NAIF1 NALF2 NCBP2AS2 NFRKB NIF3L1 PGBD1 PIKFYVE RBM23 RIOX1 RLIM RNF146 RRP8 S1PR2 SAP30L SF3B4 SLC35C1 TAF5 TCF20 TENT5B TMEM11 TOB2 TP53BP2 TSEN54 TYW2 VCPIP1 VIPAS39 VIRMA WDR25 ZBED8L ZNF232 ZNF485 ZNF490 ZNF546 ZNF660 ZNF667 ZSCAN23

Column: mmc1.pdf-11-DOXO
Genes (44): AUNIP AVPI1 BBS10 BLOC1S3 CEBPZ CEP19 CWC22 DCP1B DUSP5 EGR1 FAM111A H2AC6 H2BC6 ISL1 KLF10 LNX2 MSANTD4 NDST2 NFX1 PHF13 POLR3D R3HCC1 RFWD3 SIN3A SLC25A29 SNIP1 SOWAHC STC2 TIMM22 TNRC6C TRIM26 UTP23 ZBTB39 ZFC3H1 ZFX ZNF142 ZNF16 ZNF235 ZNF319 ZNF44 ZNF440 ZNF668 ZNF749 ZNF823

Column: mmc1.pdf-11-Unnamed_6
Genes (48): ANKRD49 ARRDC3 ATAD2B BCL2L11 BEND3 CDK12 CHAMP1 CTTNBP2 CWC25 DUSP16 ELF2 ETS1 FAM43A FBXL12 FBXO46 FKBPL H4C1 HROB JMJD6 KNOP1 LMCD1 MACO1 MIDN MRM2 MUL1 NET1 PLEKHF1 PNRC2 PROSER1 PURB RBBP6 RHOF RNF139 SIAH1 SNN TERF2 TMEM37 TRAF4 ZBTB35 ZFTA ZKSCAN3 ZNF223 ZNF430 ZNF439 ZNF524 ZNF574 ZNF627 ZNF845

Column: mmc1.pdf-11-Unnamed_7
Genes (45): ABT1 BMF CDR2 CYB561D1 DNAJC18 EED FAM43B FBXO45 FLRT3 H3C13 HSD17B7 INTS6 KLF15 KLHL21 LASP1 LONRF1 LSM8 LYAR MAGEE1 MEF2D MIS12 OTUD7B OXSM PARS2 PEX11B PGBD2 PGBD4 PLEKHH3 PYGO2 RBM14 SETX SMARCD1 SOS2 SOX11 SPATA2 SRSF3 TSC22D1 WDR5B ZBTB24 ZNF34 ZNF491 ZNF502 ZNF680 ZNF708 ZNF844

Column: mmc1.pdf-11-Unnamed_8
Genes (47): AEBP2 ASTE1 C1orf35 CLP1 CRK DNAJC28 DUSP10 EDRF1 FAM13A FAM181B FBXO30 FEM1C GTF3C4 H2BC8 H3-3B H3C4 HES1 HMGXB4 ID2 JUND LRRC8E MBIP MIEF2 MPHOSPH10 NECAP2 PCDH18 RAB32 RNF144B SP3 TBC1D10A TMEM121B TMEM200C TTN UBALD1 WDR53 WTAP ZBED5 ZBTB3 ZNF250 ZNF254 ZNF324B ZNF354A ZNF506 ZNF518A ZNF703 ZNF837 ZNF93

Column: mmc1.pdf-11-Unnamed_9
Genes (44): ADPRS ARID5B BHLHE41 BLCAP C1orf216 CAMK1G CDKN1B DEPDC5 E2F6 EEPD1 ELAC1 ELOVL1 ERCC6 FAM217B GNL2 GORAB GPR37 HAPSTR1 ID3 INIP JUNB KDM5B KMT5C MAD2L1BP MEPCE MIER3 NOP16 PER3 PI4K2A PLEKHG3 PPP1R10 PPP1R18 RANBP6 RESF1 SLC25A25 SPSB1 VPS18 WDCP WDR3 XBP1 ZNF24 ZNF496 ZNF561 ZNF687

Column: mmc1.pdf-11-Unnamed_10
Genes (48): APLN ASB7 BRD2 ERF EXOSC3 FAM110C FBXL18 GMEB1 GOSR1 GPATCH3 GRWD1 HERPUD2 HSF2 HSPA14 KBTBD8 KCTD7 LEMD3 MAP3K14 MED17 MOB3C MSL2 MYNN MYORG NOG NR3C2 NRF1 NXT1 PIGC PITX2 PLEKHF2 SACK1G SCAND3 SH3RF1 SIX5 TRIM35 TWNK UBE2J2 URB2 ZFP36L2 ZKSCAN1 ZNF19 ZNF398 ZNF414 ZNF587B ZNF606 ZNF7 ZNF724 ZNF836

Column: mmc1.pdf-12-ZXDC
Genes (45): ALKBH7 BORA CDKN2AIP CEP131 CLDN12 DPF2 ETAA1 FAM222A FOXD1 H2AC20 H3C6 HELZ2 IGIP KNSTRN LZTS2 METTL18 MYLIP NGDN NOSIP PALB2 RBM12B RBM15 RBM22 RIPPLY2 RNF145 RPP14 SESN2 SMAD5 SNX33 TLE1 TLK2 TMEM60 TOE1 TTF1 TXNIP UBIAD1 USP21 ZBTB26 ZKSCAN2 ZNF10 ZNF48 ZNF619 ZNF620 ZNF799 ZNF830

Column: mmc1.pdf-12-MTF2
Genes (48): ADAMTS5 BAHD1 BRIX1 CISH CRAMP1 DAND5 DDX28 DIMT1 EAPP FAM110D FAM120C FANCF FIGNL1 FOXO3B GEMIN4 GOLPH3L GZF1 H2AC14 IER5 IP6K2 KDM5A KMT2A LEO1 MAPK7 MFHAS1 MRFAP1L1 NCBP3 NFIL3 RBAK SMAD7 TMEM229A TMEM39A TRANK1 ZBTB17 ZBTB5 ZBTB7C ZNF14 ZNF175 ZNF264 ZNF442 ZNF493 ZNF549 ZNF571 ZNF728 ZNF736 ZNFX1 ZNHIT2 ZSCAN31

Column: mmc1.pdf-12-ZNF2
Genes (46): ARRDC4 ASB6 BAG5 C1orf174 CBLL1 CDC42EP4 CEP85 CNKSR2 DEDD2 DEPP1 DOLPP1 DUSP11 EID2 EXOC8 FBXO32 GAR1 IGHMBP2 IRX5 LIPT1 NUP214 PCIF1 PHF12 PHF23 PPP1R3D RAPGEF6 RNF26 RRS1 SPIN3 SPSB2 TBX3 TGS1 TLE3 TMEM170A TMEM186 USF3 VCF1 XAB2 YTHDF2 ZC3H18 ZFP3 ZNF322 ZNF510 ZNF610 ZNF777 ZNF786 ZSCAN26

Column: mmc1.pdf-12-ZNF230
Genes (47): ADM ARHGEF40 BET1L BTG1 CCDC174 CDC25A CDC42EP3 CEBPG CFAP184 EPC1 H2AC21 JDP2 KICS2 KLF9 LCMT2 LYSET MAP1S MAP3K1 MED8 NFKBIE NRBF2 PHAF1 PHETA2 PLPP6 RAB11FIP1 RND3 SGF29 SPRED1 STX5 SYDE2 TIMM29 TMEM201 TMEM203 TSPYL4 WDR81 WDR89 ZBTB6 ZMYM5 ZNF248 ZNF304 ZNF343 ZNF503 ZNF57 ZNF570 ZNF623 ZNF628 ZNF813

Column: mmc1.pdf-12-ZC3HC1
Genes (44): AEN AXIN1 AXIN2 B3GAT2 B9D2 BCL6 BTBD3 CBX2 CCNT2 CENPC CHST14 CLK3 CPEB2 CTDSP2 EXO5 FAT4 FRG1 H4C11 HEY1 HEY2 MEN1 MPV17L2 MTA2 NFKBIZ PAPOLG PPRC1 PWWP2A RASGRP1 SIAH2 TBC1D10B TFIP11 THAP7 TMEM200B TMEM86A ZNF114 ZNF138 ZNF140 ZNF214 ZNF217 ZNF256 ZNF284 ZNF595 ZNF629 ZNF852

Column: mmc1.pdf-12-SCAND1
Genes (46): ADRB1 ARL4D ARSI CBX4 CCDC112 CCNT1 CTDP1 DCBLD1 DCLRE1B EDC3 ETV3 FBXO33 HINFP HPS6 KCTD1 LCORL MAP10 MAP7D3 MOCS3 MRM3 NUAK1 PCTP PHLDA1 RIF1 SENP8 SERTAD2 SESN1 SLC25A44 STK35 SURF6 TEC TEDC2 USP51 UTP18 ZBTB1 ZNF101 ZNF134 ZNF317 ZNF347 ZNF350 ZNF408 ZNF441 ZNF615 ZNF622 ZNF654 ZNF766

Column: mmc1.pdf-12-ZNF432
Genes (46): AP4B1 ARID1A BUD13 CCNG2 CIPC CITED2 DKK1 DLC1 DNAL4 DOP1A DYRK3 EFNB1 FRAT1 FRAT2 GPRC5C H4C13 HAS2 IRF2BP1 IRX2 KDM3A MAMSTR MC1R MED19 MID1IP1 NPAT PHF24 RNF113A SIRT6 SLC38A9 SLC66A1 SNAPC2 SOX4 TBCC TCEANC THADA THUMPD1 TRIM61 UBN1 YAE1 ZBED8 ZNF274 ZNF417 ZNF473 ZNF507 ZNF551 ZNF791

Column: mmc1.pdf-12-ZNF768
Genes (46): ANGPTL4 BCL10 BRPF1 C3orf38 C7orf25 CEBPD CNOT8 DNAJB5 DOLK EMSY ENC1 FGF18 FKBP15 G0S2 GCC1 IST1 KATNA1 LENG1 LRATD2 LRIF1 LYSMD4 MAD1L1 MEX3A MKNK2 MYRFL PLK2 RAE1 RBM15B S1PR1 SIRT1 SNRK SPIN2B TIGD7 TIMM10B TIPARP TRIM4 VEZF1 ZBTB22 ZFP36L1 ZNF543 ZNF557 ZNF653 ZNF689 ZNF718 ZNF805 ZNF92

Column: mmc1.pdf-12-CCNF
Genes (43): ABHD17B AREL1 CCDC121 CDC42EP2 DNAAF2 DOHH DUSP8 DVL2 HIC2 HMG20A HNRNPA0 JOSD1 JUN KBTBD2 KIAA0040 MAP3K3 MTRFR NOCT NUFIP1 PIGM PIK3R4 RCL1 RPUSD2 SGK1 SIRT4 SLC60A2 SMIM12 TENT5A THAP5 THRB TRIM21 TRIM59 TRIM66 TTLL4 XIRP1 ZBTB10 ZBTB2 ZNF17 ZNF3 ZNF35 ZNF443 ZNF486 ZNF529

Column: mmc1.pdf-12-RNF25
Genes (44): ADRB2 AP5B1 ARID5A ATG101 C8orf48 CCDC61 CTCF CTU1 DBF4 EPHA2 FICD FUT4 GEM GIN1 INSIG1 IQCC KANSL1 KANSL2 KLF2 MAT2A MYCN N4BP1 NFKB1 OTULIN PDGFB POM121 PPP4R2 RNF19A RNF227 SASS6 SOCS4 TIRAP TMEM169 TMEM250 UQCC6 ZBTB48 ZNF202 ZNF229 ZNF431 ZNF562 ZNF567 ZNF598 ZNF649 ZNF84

Column: mmc1.pdf-12-TRIP11
Genes (44): ARID4B CBLB CBX8 CDC40 DAPK3 DBR1 DNTTIP2 E2F5 EIF4ENIF1 FAM110A FIBIN FILIP1L FZD8 GCNT1 GPR157 H2AC8 HILPDA IER2 KCTD10 KHNYN KLF3 LIN37 MPLKIP PER1 PHLDB3 PLEKHO2 PRXL2C RHOG RNF19B SEMA4C SLC35F3 TMEM138 TMEM187 TRIM13 TSLP UBALD2 WDR5 WNT5A YARS2 YTHDF1 ZC2HC1C ZFYVE1 ZNF136 ZNF625

Column: mmc1.pdf-12-DIPK1C
Genes (47): CD2BP2 CENPO CRKL CSTF2T DUSP1 EIF1AD EPC2 FASTKD5 FOSL1 GPBP1L1 GVQW3 IRF1 LRRC4 MED31 MSX2 NKAPD1 NKX3-1 NYAP1 PHRF1 PLAG1 PNRC1 POLR1H POM121C PPM1D PPP1R15B RNF169 RPP25 SCAF4 SLC30A4 SMAD1 SNRNP40 TADA1 TBL2 TOPORS TP53RK TRIB3 TSC22D2 TSSK6 ZKSCAN7 ZMAT1 ZNF100 ZNF281 ZNF394 ZNF548 ZNF563 ZNF709 ZNF808
